Gene lists read by software from the paper's tables and supplementary files (Rummagene). Names were converted to human gene symbols, whatever the organism studied; row order is not kept.

Genes (12): EFNA1, EFNA3, EFNA4, EFNA5, EPHA1, EPHA10, EPHA2, EPHA3, EPHA4, EPHA5, EPHA6, EPHA7
Column: BMRI2021-5575704.nxml--Subclasses; BMRI2021-5575704.nxml--Chemotherapies
Caption: different chemotherapy regimens, including adjuvant chemotherapy, neoadjuvant chemotherapy, and no chemotherapy. As shown in **Table 3**  Prognostic value of EPHA/EFNA mRNA expression for RFS in BrCa patients undergoing chemotherapyEPHA1Adjuvant chemotherapyNeoadjuvant chemotherapyNonchemotherapyEPHA2EPHA3EPHA4EPHA5EPHA6EPHA7EPHA10EFNA1EFNA3EFNA4EFNA5

Paper: PMC8087473
